Paper: PMC11613665
Gene lists read by software from the paper's tables and supplementary files (Rummagene). Names were converted to human gene symbols, whatever the organism studied; row order is not kept.

Column: 13104_2024_7016_MOESM2_ESM.docx-0-Gene
Genes (38): DDR1, AXL, KIT, CD52, EPHB4, TNFSF11, MET, NQO2, SIGMAR1, TNFRSF8, CTLA4, BTK, KRAS, ALK, BCL2, IDH1, CD33, ROS1, CCR4, PDGFRB, IDH2, EZH2, HDAC9, ZHX2, ERBB2, EGFR, VEGFA, RET, MAP2K7, BRAF, DNMT1, RB1, MT1G, SLAMF7, NFE2L2, CSF1R, KDR, ABL1

Column: 13104_2024_7016_MOESM3_ESM.docx-0-Gene
Genes (8): DNMT1, PARP3, FGF19, FGF23, RET, FGF21, KIT, FGFR2
